Paper: PMC6382891
Source: Rummagene, which extracts columns of genes from supplementary tables. Genes are given as human symbols even where the study used another organism, and not in the table's order.

Column: 41598_2019_38798_MOESM3_ESM.xlsx-Sheet1-Submission_of_txt_file_seemed_not_possible_through_the_system_We_converted_it_to_PDF_file
Caption: as molecular functions, protein domains, microRNAs, human phenotypes, disorders, and drugs. See Supplementary Figs **S1**  Supplementary Dataset
Genes (2067): AADAC, AADACL2, AAMP, AASS, ABCB4, ABLIM3, ABRACL, ACAA1, ACADM, ACAT2, ACE2, ACKR1, ACOT4, ACOX2, ACP5, ACSL5, ACSM2A, ACTB, ACTL6B, ACTN3, ACYP2, ADA2, ADAMDEC1, ADAR, ADCK1, ADGRF5, ADGRG1, ADGRL3, ADGRL4, ADH1A, ADH1B, ADH1C, ADIRF, ADISSP, ADM, ADPRS, AEBP1, AFG3L2, AGBL2, AGO3, AGR2, AGR3, AHCYL2, AHNAK2, AHRR, AHSP, AIF1, AKAP19, AKR1B1, AKR1C2, AKR1C3, AKR1D1, ALAS1, ALAS2, ALCAM, ALDH1A1, ALDH2, ALDH8A1, ALDOA, ALG9, ALKAL2, ALKBH6, ALOX5, ALYREF, AMD1, AMMECR1L, AMPD2, AMPH, ANKMY2, ANKRD13A, ANKRD29, ANKRD36B, ANOS1, ANXA10, ANXA3, AOC3, AOX1, AP1B1, AP3B1, APBA2, APCDD1, APEX1, APLP1, APLP2, APOA2, APOBEC3B, APOC1, APOD, APOLD1, APOM, AQP1, AQP4, AQP9, ARHGAP15, ARHGAP24, ARHGAP45, ARHGAP9, ARHGEF3, ARHGEF6, ARL6IP1, ARMCX1, ARMCX2, ARNT2, ARRB1, ARRDC2, ARRDC3, ARRDC4, ARSJ, ART4, ASAH1, ASAP2, ASB13, ASB2, ASB5, ASB9, ASF1B, ASPH, ASPM, ASPN, ASPRV1, ATG13, ATIC, ATL1, ATP10D, ATP13A3, ATP1A2, ATP1B1, ATP2A1, ATP2B4, ATP6V0A1, ATP6V0A4, ATP6V0B, ATP6V0C, ATP6V0E2, ATP6V1A, ATP6V1E1, ATP6V1G3, ATP8A2, ATRNL1, AZGP1, AZIN1, B3GALNT1, B3GALT2, BAALC, BACH2, BANP, BAX, BBOX1, BCHE, BCL11A, BCL11B, BCL2A1, BCL2L1, BCL6, BCL7C, BDKRB2, BEST2, BEX1, BEX2, BEX3, BEX4, BEX5, BGN, BICC1, BIRC3, BLNK, BLOC1S4, BLVRB, BMP2, BMX, BNC2, BNIP3, BOLA3, BORA, BORCS5, BSG, BSN, BSPRY, BTK, BTN3A3, BUB1B, C12orf75, C16orf54, C19orf33, C1D, C1QB, C1QBP, C1QTNF1, C1S, C1orf116, C1orf162, C1orf216, C21orf91, C22orf39, C3orf80, C4BPA, C5, C5AR1, C5orf47, C7, C7orf57, CA10, CA11, CA14, CA2, CA3, CAB39L, CABYR, CACNA2D2, CADPS2, CALB1, CALCRL, CALM2, CALML5, CAMK2G, CAP1, CAPG, CAPN3, CAPNS1, CAPNS2, CARNS1, CASP1, CASP6, CASQ1, CASQ2, CAT, CAV1, CAVIN1, CAVIN2, CAVIN3, CBFA2T3, CBX4, CCDC50, CCDC6, CCDC78, CCDC92, CCL18, CCL2, CCL20, CCL27, CCL4, CCL5, CCL8, CCN1, CCN2, CCNA1, CCNA2, CCND1, CCNE2, CCNG1, CCR1, CCR5, CCR7, CCT2, CD109, CD14, CD19, CD2, CD24, CD247, CD300LF, CD302, CD320, CD33, CD36, CD37, CD3D, CD40, CD44, CD48, CD52, CD59, CD63, CD68, CD69, CD81, CD83, CD8A, CD9, CD93, CDC20, CDC42EP3, CDC42EP5, CDC42SE2, CDC6, CDCA2, CDH1, CDH16, CDH5, CDK4, CDK5, CDK5RAP3, CDK7, CDKN2C, CDO1, CDR2, CDX2, CEACAM4, CEACAM6, CEACAM7, CEBPB, CEBPD, CELSR2, CEMIP, CEMIP2, CENPE, CENPH, CENPK, CENPM, CENPW, CEP55, CETN3, CFAP263, CFAP47, CFAP70, CFD, CFH, CFHR4, CFI, CFL1, CHAC2, CHCHD1, CHD4, CHEK1, CHKB, CHMP3, CHMP4C, CHN1, CHP2, CHPT1, CHRDL1, CHST13, CHST2, CHSY1, CIAO2B, CIMIP1, CIPC, CIRBP, CKAP2L, CKB, CKS1B, CKS2, CLC, CLCA1, CLCA2, CLCA4, CLDN1, CLDN18, CLDN23, CLDN7, CLDN8, CLDND1, CLEC18A, CLEC3B, CLEC7A, CLIC1, CLIC2, CLIC3, CLIC4, CLRN3, CLSTN1, CLTRN, CLU, CMPK2, CMTM2, CMYA5, CNDP1, CNIH3, CNKSR1, CNN3, CNP, CNR2, CNRIP1, CNTN3, COBL, COG1, COL15A1, COL1A2, COL24A1, COL3A1, COL4A1, COL4A2, COL5A1, COL5A2, COL6A3, COL6A6, COL8A1, COLEC12, COMMD8, COMMD9, COPG1, COPS5, COPS7A, COPZ1, CORIN, CORO1A, CORO2A, COTL1, COX7A1, COX7B, COXFA4L3, CP, CPA3, CPB2, CPE, CPNE5, CPQ, CPVL, CRABP2, CRACD, CREB3L1, CREG2, CRELD2, CRIM1, CRIP1, CRIP2, CRISP3, CRISPLD1, CRLF3, CRP, CRTAM, CRY1, CRYAB, CRYM, CSF2RB, CSRNP1, CST7, CSTA, CTBP2, CTDNEP1, CTF1, CTHRC1, CTNNAL1, CTNNBIP1, CTPS1, CTSG, CTSH, CTSK, CTSS, CTSV, CTXN3, CUTA, CUX2, CWC27, CWH43, CXADR, CXCL1, CXCL10, CXCL14, CXCL16, CXCL3, CXCL8, CXCR4, CXXC5, CYB5A, CYB5R4, CYBRD1, CYFIP2, CYP1B1, CYP26A1, CYP2C18, CYP2C19, CYP3A4, CYP3A5, CYP4F2, CYP4X1, CYP8B1, CYRIA, CYS1, CYTIP, CYYR1, DAB2, DACH2, DAD1, DAPK3, DAPL1, DBF4, DCD, DCDC1, DCN, DCSTAMP, DDAH1, DDC, DDIT4L, DDX49, DDX51, DEDD2, DEFB1, DEGS1, DEGS2, DENND2D, DEPDC1B, DEPDC7, DEPP1, DGKI, DHCR24, DHRS11, DHRS9, DHTKD1, DHX36, DIO1, DKK1, DLG5, DLGAP5, DLK1, DMKN, DMXL2, DNAAF11, DNAAF2, DNAH5, DNAH7, DNAI3, DNAJA4, DNAJB14, DNALI1, DNASE1L1, DNMT1, DOCK10, DPM1, DPY19L2, DPYSL2, DRC11, DSC1, DSC2, DSC3, DSEL, DSG1, DSG2, DSG4, DSP, DTL, DUSP14, DUSP2, DUSP5, DUSP8, DYSF, DZIP1, E2F4, E2F8, EBNA1BP2, EBPL, ECE1, ECM2, ECSCR, EDNRB, EEF1B2, EEF1G, EEF2, EFCAB12, EFEMP1, EFEMP2, EFHD1, EFNA1, EFNB2, EGF, EGFL6, EGLN3, EGR2, EGR3, EID2, EID3, EIF2A, EIF3E, EIF3H, EIF4G1, EIF5A2, ELANE, ELMOD1, ELOC, ELOVL4, ELOVL6, ELOVL7, EMB, EMCN, EMP1, EMP3, EMX2, EN1, ENDOD1, ENO2, ENPEP, ENPP2, ENPP6, EPB41L3, EPB41L5, EPB42, EPCAM, EPDR1, EPHA4, EPRS1, EREG, ERFE, ERG, ERMARD, ERMN, ERP27, ERP29, ERRFI1, ESAM, ESRP1, ESRRG, ETAA1, ETF1, ETFDH, ETS2, EVA1A, EVI2A, EVI2B, EXTL2, EZH2, F13A1, F2RL1, F9, FABP4, FABP5, FADS1, FAM110C, FAM117A, FAM135A, FAM13B, FAM151A, FAM162B, FAM171A1, FAM220A, FAM241B, FAM3B, FANK1, FAR2, FARSA, FAS, FASTKD3, FAT1, FAU, FBLN2, FBN1, FBP1, FBXO41, FBXO5, FBXW7, FCER1G, FCGBP, FCGR2B, FCGRT, FCRL1, FCRLA, FEM1C, FERMT3, FGA, FGB, FGD5, FGF12, FGF13, FGF2, FGG, FGL2, FGR, FHL1, FHL2, FHOD3, FIG4, FITM1, FKBP1A, FKBP1B, FKBP3, FLG, FLG2, FLRT3, FMO1, FN1, FOS, FOSB, FOXF1, FOXF2, FPR3, FREM2, FRMD6, FSAF1, FST, FSTL1, FTH1, FTL, FXYD1, FXYD2, FXYD3, FXYD5, FXYD6, FZD2, FZD5, FZD6, FZD7, GABARAP, GABRA1, GABRP, GADD45A, GAL, GALNT12, GAPT, GARRE1, GASK1B, GATA3, GBA3, GBF1, GBP1, GBP2, GBP3, GBP5, GCA, GCDH, GCG, GCH1, GCLM, GCNT2, GCSAML, GDA, GDI1, GET3, GFI1, GGH, GHITM, GHR, GIMAP2, GIMAP4, GIMAP6, GIMAP7, GIN1, GINS1, GJA1, GJB2, GJB6, GJD3, GLCE, GLI4, GLIPR1, GLIPR2, GLRB, GLUL, GMFG, GMNN, GNA15, GNAI1, GNG3, GNG5, GNPDA2, GOLGA8B, GOLGA8H, GOLT1A, GON7, GPA33, GPC4, GPD1L, GPM6A, GPM6B, GPN2, GPNMB, GPR12, GPR137B, GPR146, GPR15LG, GPR160, GPR171, GPR18, GPR183, GPR19, GPR34, GPRASP1, GPRASP2, GPRC5A, GPSM2, GPX1, GPX3, GPX8, GRAMD1C, GRB10, GREM1, GRIN2A, GRK3, GRN, GRPR, GSAP, GSDME, GSTM2, GTSF1, GUCA2B, GUCY1A1, GUCY2C, GYPA, GYPB, GYPC, GZMA, GZMB, GZMH, GZMK, H1-2, H2AC11, H4C4, HAMP, HAT1, HAUS1, HBB, HBD, HBM, HBQ1, HCFC1R1, HCK, HCLS1, HCST, HEBP1, HEG1, HEMGN, HENMT1, HEPACAM2, HERC5, HEXB, HHEX, HHIP, HIF1A, HINT1, HJURP, HK1, HK2, HLF, HMCN1, HMG20A, HMGB1, HMGCR, HMGCS2, HMMR, HMOX1, HNRNPA3, HOGA1, HOOK1, HOXA10, HOXA5, HOXC6, HOXD10, HOXD8, HPD, HPGD, HPGDS, HPSE, HS3ST2, HS3ST3A1, HS3ST6, HSD11B1, HSD11B2, HSD17B11, HSD17B2, HSF4, HSP90AA1, HSPA13, HSPA1A, HSPB1, HSPB6, IARS1, ICAM2, ICAM3, ICOS, ID1, ID4, IDO1, IER3, IFFO2, IFI27, IFI44L, IFIT3, IFITM1, IFITM2, IFITM3, IFNG, IGF1, IGFBP3, IGFBP7, IGSF11, IGSF6, IL10RA, IL17D, IL18, IL1B, IL1R2, IL20RB, IL2RB, IL2RG, IL32, IL33, IL7, IL7R, ILF2, IMPA2, INA, INAFM1, INAVA, INMT, INPP5D, INPP5J, INTS11, INTS13, IPCEF1, IPO4, IQGAP1, IQSEC1, IRAG2, IRF1, IRF2BPL, IRF7, IRF8, IRS2, ISCU, ISG20, ISLR, ITGA4, ITGA5, ITGAL, ITGAV, ITGB1BP2, ITGB3BP, ITIH1, ITK, ITLN1, ITM2A, ITPRIP, JADE3, JAG2, JAKMIP2, JAML, JAZF1, JCAD, JCHAIN, JPT1, KBTBD11, KCNAB2, KCNN4, KCNS3, KCTD11, KCTD12, KDM2B, KDR, KHNYN, KIF14, KIF15, KIF18A, KIF20A, KIF21B, KIF2C, KIF3A, KIF4A, KIF5C, KIF9, KIT, KL, KLC2, KLF1, KLF2, KLF4, KLF5, KLF8, KLHL21, KLK5, KLRG1, KLRK1, KMO, KMT2E, KPTN, KRT1, KRT14, KRT15, KRT18, KRT2, KRT5, KRT77, KRT8, KRTAP1-5, KRTDAP, KTN1, LACC1, LAIR1, LAMB1, LAMB2, LAMC1, LAMP3, LAMTOR1, LAMTOR4, LANCL1, LAP3, LAPTM4B, LAPTM5, LARP1B, LARP6, LBH, LBR, LCE1B, LCE2B, LCK, LCP1, LDHA, LDHB, LDOC1, LEFTY1, LENG8, LGALS1, LGALS3, LGALS4, LHFPL2, LIF, LILRB1, LIMD2, LIMS2, LIMS3, LIN28A, LIN28B, LMO2, LOX, LPAR4, LPIN1, LPIN2, LPL, LRG1, LRIG3, LRP11, LRP12, LRP2, LRRC19, LRRC31, LRRK2, LRRN1, LRRN3, LRRN4CL, LSM2, LSP1, LSR, LST1, LTA4H, LTBP3, LUM, LY6D, LY96, LYN, LYPD1, LYPD3, LYPLAL1, LYSMD2, LYVE1, LYZ, MAD2L1BP, MAD2L2, MAFB, MAFF, MAL, MAL2, MALL, MAMDC2, MAN1A1, MAN2A2, MANSC1, MAP1B, MAP1LC3B, MAP2, MAP2K3, MAP3K7CL, MAP4K2, MAP7D2, MARCKS, MATN2, MB, MBOAT1, MCCC1, MCEMP1, MCM5, MCTP1, MDN1, MDP1, ME1, MEF2C, MELK, MEP1A, MEST, MFAP1, MFAP2, MFAP3, MFAP4, MFAP5, MGAM, MGAT4A, MGP, MGST1, MGST2, MICAL1, MICAL2, MICU3, MID1IP1, MIMS2, MIOX, MKI67, MKRN1, MLF2, MLLT11, MLPH, MMADHC, MME, MMGT1, MMP1, MMP12, MMP3, MMRN1, MND1, MNDA, MNT, MOB1B, MOB3B, MPEG1, MPHOSPH9, MPO, MPP1, MRAS, MRC1, MREG, MRFAP1, MRPL1, MRPL15, MRPL21, MRPL3, MRPS25, MS4A1, MS4A12, MS4A4A, MS4A7, MSH2, MSL2, MT-CO1, MT-CO2, MT-CO3, MT-ND2, MT-ND6, MT1M, MT2A, MTCH1, MTHFD2, MUC2, MUCL1, MXD1, MXI1, MXRA5, MYADM, MYBPC1, MYBPC2, MYCBP2, MYH1, MYH10, MYH2, MYH7, MYL1, MYL11, MYL2, MYL3, MYO1F, MYO5A, MYO5C, MYOZ1, MYRIP, MZB1, NABP1, NACAD, NAGK, NALF2, NAMPT, NANOG, NANP, NAP1L1, NAP1L3, NAP1L5, NARS1, NAT2, NCAPG, NCEH1, NCF2, NCOR2, NDC80, NDFIP2, NDUFA11, NEB, NEBL, NEFH, NEFL, NEFM, NEIL1, NEIL2, NEK2, NEK7, NELL2, NET1, NETO2, NEURL1B, NEUROD6, NEXN, NFE2, NGEF, NIBAN1, NICOL1, NIPSNAP2, NIPSNAP3A, NKG7, NLRC3, NLRC5, NMD3, NMU, NNMT, NOP58, NOVA1, NOX1, NPC2, NPM1, NPM3, NPR3, NPY, NQO1, NR1D2, NR4A2, NRBF2, NRGN, NRN1, NSG2, NSRP1, NSUN7, NT5E, NUAK1, NUDT11, NUDT5, NUF2, NUMB, NXPE1, OAZ1, ODAD1, ODC1, OGFRL1, OLFM1, OLFM4, OLFML1, OLFML3, OLIG1, OLR1, OMG, OPHN1, OPN3, OR10H3, OR2B3, ORM1, OSR1, OSR2, OSTC, OTUB1, OVGP1, OXNAD1, OXTR, P2RX5, P2RY10, P2RY14, P2RY8, PABPC3, PABPC4L, PAG1, PAICS, PAIP2B, PAM, PANK1, PAPSS1, PAPSS2, PAQR7, PARM1, PARVG, PBK, PBOV1, PCDH17, PCDH9, PCIF1, PCK1, PCK2, PCLO, PCNA, PCOLCE2, PCP4, PDCD10, PDE2A, PDE4DIP, PDIA6, PDLIM1, PDP1, PDZK1, PDZK1IP1, PEA15, PEAR1, PEBP4, PECAM1, PEG3, PEPD, PEX11A, PF4, PFDN5, PFKFB3, PFKM, PFN1, PFN2, PGAM1, PGM2, PGRMC1, PHGDH, PHYH, PHYHIP, PHYHIPL, PI3, PIDD1, PIGR, PIK3AP1, PILRA, PIN1, PIP5K1C, PIR, PITX2, PKHD1L1, PKIA, PKIB, PKIG, PKM, PLA2G10, PLA2G2A, PLA2G4A, PLA2G7, PLAAT4, PLAC8, PLAT, PLBD1, PLD1, PLD6, PLEC, PLEK, PLEK2, PLEKHA6, PLEKHG1, PLEKHH1, PLEKHM2, PLG, PLIN3, PLK2, PLOD2, PLP1, PLP2, PLPP1, PLPP3, PLPPR4, PLS1, PLS3, PLSCR4, PLTP, PLXDC2, PLXNA2, PMP22, PNISR, PNMA1, PNMA8A, PNP, PNPLA6, PODXL, POLE, POLR2G, POLR2J, PPA1, PPBP, PPDPF, PPDPFL, PPP1R14A, PPP1R14C, PPP1R15A, PPP1R15B, PPP1R26, PPP2R3A, PPP3CA, PRAM1, PRC1, PRCC, PRDM16, PRDX2, PREX1, PRG2, PRICKLE2, PRIM1, PRKACB, PRKAR2B, PRKCD, PRKCQ, PRKD1, PROCR, PRODH, PROK1, PROK2, PROM1, PROS1, PROSER2, PRPS1, PRPS2, PRR12, PRR15, PRRT3, PRRX1, PRSS16, PRSS22, PRSS23, PRSS3, PRSS53, PRSS8, PRTFDC1, PSAP, PSD3, PSENEN, PSG2, PSG6, PSMA2, PSMB4, PSMB9, PSMD14, PSMD3, PSME2, PSMG3, PSTPIP2, PTAFR, PTGDS, PTGER2, PTGES3, PTGS2, PTMA, PTPN13, PTPRC, PTPRH, PTPRT, PTPRZ1, PTTG1, PTTG1IP, PTX3, PUS7, PVRIG, PXMP2, PYCARD, QPCT, QPRT, R3HDM2, RAB11FIP2, RAB11FIP5, RAB13, RAB25, RAB31, RAB33A, RAB34, RAB38, RAB39B, RAB40B, RAB42, RAB5C, RAB5IF, RAB6B, RAB7B, RABAC1, RAC2, RAD51AP1, RAD9A, RAI14, RALA, RAMP1, RAN, RAP1GAP2, RAPGEF4, RARRES2, RASA4, RASAL3, RASGRP1, RASSF2, RASSF5, RAVER1, RBBP5, RBM10, RBM38, RBM7, RBP7, RBPJ, RBPMS2, RCAN2, RCSD1, REEP4, RETNLB, RETREG1, RFWD3, RGL1, RGL3, RGS1, RGS18, RGS2, RHAG, RHBDD2, RHBDL1, RHEX, RHOBTB2, RHOH, RHOJ, RHOU, RHPN2, RIPOR2, RIT1, RNASE2, RNASE3, RNASE6, RNASEH2A, RND3, RNF128, RNF150, RNF182, RNF186, ROMO1, RPH3A, RPIA, RPL11, RPL12, RPL13A, RPL14, RPL17, RPL19, RPL21, RPL24, RPL26, RPL27, RPL28, RPL29, RPL3, RPL30, RPL32, RPL34, RPL36, RPL36A, RPL38, RPL39, RPL4, RPL41, RPL6, RPL8, RPL9, RPLP0, RPP40, RPS10, RPS11, RPS13, RPS16, RPS18, RPS19, RPS20, RPS21, RPS25, RPS29, RPS3, RPS3A, RPS4Y1, RPS5, RPS7, RPSA, RRAGD, RRM2, RRP1B, RSAD2, RSPO3, RTL8C, RTN1, RTN2, RUNDC3A, RUNDC3B, RYR1, RYR2, S100A11, S100A12, S100A16, S100A2, S100A4, S100A8, S100A9, S100P, SACK1D, SACS, SAMD9, SAMSN1, SAPCD2, SARAF, SASH1, SASH3, SAT1, SAT2, SAXO2, SBSN, SCAF8, SCEL, SCG2, SCG5, SCGB1A1, SCGB2A1, SCGB3A2, SCML2, SCN1A, SCN1B, SCN2A, SCN3A, SCN3B, SCN4A, SCN4B, SCP2, SCRN1, SDCBP2, SDR16C5, SELENOM, SELENON, SELENOO, SELENOT, SELENOW, SELL, SEMA3C, SERF2, SERINC1, SERINC5, SERPINA12, SERPINA3, SERPINB2, SERPINB7, SERPIND1, SERPINE2, SERPINF1, SERPINH1, SERPINI1, SESTD1, SFN, SFRP2, SFTA2, SFTPA2, SFTPB, SFTPC, SFTPD, SGPL1, SGTB, SH2B2, SH3BGRL, SH3BGRL3, SH3RF1, SHCBP1, SHROOM3, SHTN1, SI, SIDT1, SIDT2, SIM1, SINHCAF, SKA1, SKAP2, SKP1, SLA, SLAIN1, SLC12A5, SLC13A1, SLC14A1, SLC16A14, SLC16A4, SLC16A7, SLC16A9, SLC22A12, SLC22A15, SLC22A4, SLC22A6, SLC25A1, SLC25A3, SLC25A39, SLC25A43, SLC25A44, SLC25A5, SLC26A2, SLC26A3, SLC26A9, SLC27A2, SLC27A3, SLC2A10, SLC30A3, SLC31A2, SLC34A2, SLC38A11, SLC38A5, SLC38A6, SLC39A3, SLC39A6, SLC3A1, SLC40A1, SLC41A2, SLC4A4, SLC5A11, SLC5A12, SLC6A1, SLC6A12, SLC6A13, SLC6A14, SLC6A3, SLC6A8, SLC7A11, SLC7A3, SLC7A5, SLC7A7, SLC7A9, SLCO4C1, SLFN11, SLIT2, SLPI, SMAGP, SMARCC1, SMARCD2, SMC4, SMCO4, SMG1, SMIM24, SMIM29, SMIM3, SNAI1, SNAI2, SNAI3, SNAP25, SNAP91, SNCA, SNRNP40, SNRPB, SNTN, SNX10, SNX7, SOCS2, SORCS2, SOSTDC1, SOWAHA, SOX7, SOX8, SP140, SPAG6, SPARC, SPARCL1, SPATA1, SPATA22, SPATA6, SPC25, SPDL1, SPHKAP, SPIN4, SPINK1, SPINK4, SPINK5, SPOCK1, SPP1, SPRED1, SPTA1, SQOR, SRGN, SSR4, SSTR5, SSX2IP, ST6GALNAC1, ST6GALNAC4, ST7, STAM, STAP1, STARD3NL, STARD4, STAT4, STEAP1, STEAP1B, STEAP4, STING1, STIP1, STK17B, STK36, STK39, STMN2, STMN4, STOML2, STOML3, STX7, STXBP1, STYK1, SUCNR1, SULT2B1, SUMF1, SV2A, SVEP1, SWAP70, SWT1, SYBU, SYK, SYNC, SYNDIG1, SYNE3, SYNGR3, SYNPO2L, SYT1, SYT11, SYT17, SYT6, SYTL1, SYTL2, TAC1, TAF9, TAFA2, TAGLN, TAP1, TASL, TAT, TBC1D10C, TBCK, TCEAL2, TCEAL4, TCEAL7, TCEAL9, TCF4, TCIM, TCIRG1, TCL1A, TCTA, TDP2, TDRKH, TENM2, TENT4A, TENT5C, TESC, TEX30, TFEC, TFF1, TFF3, TFPI, TFPI2, TFPT, TGFB1I1, TGFBI, TGFBR2, TGFBR3, THAP11, THBD, THBS1, THBS2, THBS4, THEMIS2, THY1, TIAM1, TIGD2, TIMP1, TIMP2, TIMP3, TINAG, TIPARP, TJP3, TK1, TK2, TLCD4, TLR1, TLR2, TM6SF1, TMCC3, TMEFF1, TMEM100, TMEM14C, TMEM158, TMEM170B, TMEM176A, TMEM178A, TMEM182, TMEM200A, TMEM216, TMEM243, TMEM255A, TMEM268, TMEM38A, TMEM45A, TMEM52B, TMEM54, TMEM71, TMEM72, TMEM98, TMOD4, TMSB10, TMSB15A, TMT1B, TMX1, TNF, TNFAIP3, TNFAIP6, TNFAIP8, TNFRSF11A, TNFRSF11B, TNFRSF1B, TNFSF10, TNFSF13B, TNNC1, TNNC2, TNNI2, TNNT1, TNNT3, TNS1, TOP6BL, TOR3A, TOX2, TOX3, TP53I3, TP53INP2, TPBG, TPR, TPSAB1, TPSB2, TPST1, TPT1, TPX2, TRANK1, TRAPPC8, TRAT1, TRDN, TREM2, TRHDE, TRIM22, TRIM23, TRIM26, TRIM59, TRIM63, TRIM73, TRMT44, TSC1, TSLIG1, TSLIG3C, TSPAN1, TSPAN13, TSPAN2, TSPAN7, TSPAN8, TSPO, TSPO2, TSPYL4, TTBK1, TTC1, TTC21B, TTC7B, TTK, TTPA, TTPAL, TTR, TTYH2, TUBA1A, TUBA4A, TUBB2A, TUBB2B, TUBB6, TUBG1, TUFT1, TUNAR, TUSC1, TWIST1, TWSG1, TXNDC8, TXNIP, TYK2, TYROBP, TYRP1, UAP1L1, UBA52, UBALD1, UBC, UBE2C, UBE2M, UBE2QL1, UBE2S, UBE2T, UBE4A, UBR7, UCHL1, UCP3, UGT2A3, UGT2B17, UGT2B4, UGT8, UHRF2, UPP1, UQCRFS1, UQCRH, USP1, USP44, USP6NL, USP9Y, VAMP7, VAMP8, VASH1, VAT1, VCAN, VDAC3, VDR, VEGFC, VGLL3, VIM, VOPP1, VPS28, VPS37A, VPS41, VPS51, VSIG10L, VSNL1, WASF1, WBP2, WDR11, WDR12, WDR47, WDR54, WFDC1, WFDC5, WIF1, WIPF1, WLS, WNT2, WNT5A, WRN, XAB2, XK, YIF1A, YIPF3, YPEL3, YPEL4, YPEL5, YWHAG, YWHAZ, ZBED2, ZBTB11, ZBTB16, ZBTB8A, ZCCHC24, ZCCHC7, ZDHHC6, ZEB2, ZIC2, ZMYM1, ZMYM5, ZNF112, ZNF195, ZNF23, ZNF25, ZNF256, ZNF273, ZNF326, ZNF335, ZNF367, ZNF415, ZNF438, ZNF439, ZNF490, ZNF521, ZNF528, ZNF57, ZNF571, ZNF580, ZNF618, ZNF624, ZNF662, ZNF675, ZNF682, ZNF700, ZNF721, ZNF750, ZNF764, ZNF768, ZNF792, ZNF804A, ZSCAN29, ZSWIM6, ZYG11A
